Paper: PMC13322089
Gene lists read by software from the paper's tables and supplementary files (Rummagene). Names were converted to human gene symbols, whatever the organism studied; row order is not kept.

Column: v1.xml-Table_2-Target_1
Genes (7): CD19, GPRC5D, ERBB2, DLL3, TNFRSF17, EGFR, PMEL
